Gene lists read by software from the paper's tables and supplementary files (Rummagene). Names were converted to human gene symbols, whatever the organism studied; row order is not kept.

Genes (412): ABCC1 ACKR1 ACTL8 ADAM9 ADGRG1 AGR2 AGRN AKR1B1 AKR1B15 ANKRD1 ANLN ANXA13 AQP8 ARHGAP11A ARL14 ASF1B ASNS ASPM ASRGL1 AURKB B3GNT3 B3GNT5 B3GNT7 B4GALNT4 BACE2 BAIAP2L2 BICC1 BIRC5 BMAL2 BTNL8 BUB1 BUB1B C12orf75 C1orf116 C2CD4A CA9 CABYR CACNG4 CAPN6 CARMIL1 CBX2 CCDC9B CCL19 CCL21 CCL28 CCNB1 CCNB2 CCNE1 CD109 CD24 CD79A CDC20 CDC25A CDC45 CDC6 CDC7 CDCA3 CDCA5 CDCA7 CDCA7L CDCA8 CDH24 CDK1 CDKN2A CDR2L CDS1 CENPA CENPF CENPM CEP55 CFHR3 CFTR CHAF1B CHGA CHML CHST11 CHST4 CKAP2L CLDN10 CLDN4 CLEC3B CLGN COL4A5 COL9A2 COX7A1 COXFA4L2 CPA2 CRABP2 CRACR2B CREB3L1 CRYGS CTAG2 CTH CTHRC1 CTNND2 CTSE CTSV CXCL1 CXCL5 CXCL6 CYP2E1 CYP2S1 DBN1 DDR1 DDX11 DEPDC1B DKK1 DLG3 DLGAP5 DMKN DNASE1L3 DNER DRD4 DSG2 DTL DUOX2 DUOXA2 DUSP9 ECT2 EGLN3 EHF ELF4 ELOVL7 ENO2 ENTPD2 EPCAM EPHB6 EPO EPS8L3 ERP27 ETV4 EXO1 FABP4 FAM117B FANCD2 FANCI FBLN1 FBLN2 FCGBP FGF19 FLNC FMNL2 FMO1 FOLR1 FOXJ1 FOXM1 FOXN4 FUT4 FXYD3 FZD1 FZD7 G6PD GAL3ST1 GCNT3 GINS1 GLIS2 GNMT GRB7 GTSE1 HHIPL2 HID1 HILPDA HJURP HK2 HMMR HNF1B HOMER3 HPD HROB HSPA6 IGF2BP1 IGSF3 IL4I1 IL7R IMPDH1 INAVA ITGA3 ITGAV ITGB4 ITPR3 KCNJ11 KCNK5 KEL KIF11 KIF12 KIF18B KIF20A KIF23 KIF2C KIF4A KIFC1 KLF5 KLRB1 KNTC1 KRT17 KRT19 KRT20 KRT80 LAMA5 LAMB3 LAMC2 LIF LIMCH1 LMNB2 LPAR2 LPCAT1 LPCAT4 LTO1 MAB21L2 MACIR MAD2L1 MAEL MAGEA12 MAGEA3 MAGEA6 MAGEB2 MAP3K21 MATN3 MCM2 MELK MELTF MEP1A MEX3A MFAP2 MISP MKI67 MLLT11 MMP1 MMP7 MPZ MSC MSLN MT1G MT1M MT1X MT2A MUC1 MUC3A MUC5B MYBL2 MZB1 NCAPD2 NCAPG NCAPH NCEH1 NCK2 NCS1 NDC80 NDRG1 NEK2 NEURL3 NFE2L3 NNMT NPTX2 NRCAM NRM NRSN2 NT5DC2 NUF2 NXPH4 OIP5 ORC1 P3H4 PAFAH1B3 PAGE1 PAGE2 PAGE2B PAQR4 PAQR5 PBK PCLAF PFKFB3 PFKP PFN2 PI3 PITX1 PKIB PKM PKMYT1 PKP3 PLA2G2A PLA2G2D PLAC9 PLAU PLAUR PLBD1 PLCD3 PLEKHB1 PLK1 PLP2 PLPP2 PLXNA3 PODXL2 POF1B POU2AF3 PPM1H PPP1R14D PRAME PRC1 PROM1 PRR11 PRSS2 PRSS22 PSRC1 PTGFR PTHLH PYCR1 RAB25 RACGAP1 RAD51 RAD51AP1 RAP1GAP RASEF RASSF8 RHEX RHOV RHPN1 S100A11 S100A6 S100A9 SAA1 SAA2 SCGN SCRN1 SCTR SEL1L3 SEMA6A SERPINA12 SERPINE2 SFN SFRP5 SGPP2 SHCBP1 SINHCAF SKA1 SKA3 SLC16A3 SLC1A5 SLC25A24 SLC29A4 SLC2A1 SLC2A5 SLC34A2 SLC38A1 SLC39A10 SLC6A6 SLC6A8 SLC75A1 SLC7A1 SLC7A10 SMARCD3 SMC4 SMIM22 SNAP25 SOX4 SOX9 SPC25 SPDYC SPHK1 SPINT1 SPP1 STC2 STEAP4 STK39 SULT1C2 SUSD4 SYT13 SYT8 TACC3 TAT TEDC2 TFF1 TFF2 TGFA THSD4 TINAG TLDC2 TMC5 TMC6 TMEM132A TMEM51 TMEM54 TMPRSS3 TNFRSF11B TNFSF4 TOP2A TOR4A TPX2 TRAIP TRIM45 TRIP13 TRNP1 TROAP TSPAN1 TSPAN15 TTC36 TTC39A TTK TUBA3C TUSC3 TYRO3 UAP1L1 UBE2C UHRF1 UPP2 USH1C VLDLR VTCN1 WNK2 ZBTB12 ZNF320 ZWINT
Column: 12935_2022_2514_MOESM2_ESM.docx-0-Gene
Caption: were obtained in high- and low-risk groups with the criteria FDR < 0.05 and |log**2**  Additional file 2: Table S2: The DEGs between high- and low-risk groups in TCGA cohort

Genes (59): CD27 CD274 CD276 CD28 CD40 CD40LG CD70 CD80 CD86 CTLA4 EDA EDA2R EDAR FAS FASLG HHLA2 ICOS ICOSLG LTA LTB LTBR NGFR PDCD1 PDCD1LG2 RELT TMIGD2 TNF TNFRSF10A TNFRSF10B TNFRSF10C TNFRSF10D TNFRSF11A TNFRSF11B TNFRSF12A TNFRSF13B TNFRSF13C TNFRSF14 TNFRSF17 TNFRSF18 TNFRSF19 TNFRSF1A TNFRSF1B TNFRSF21 TNFRSF25 TNFRSF4 TNFRSF8 TNFRSF9 TNFSF10 TNFSF11 TNFSF12 TNFSF13 TNFSF13B TNFSF14 TNFSF15 TNFSF18 TNFSF4 TNFSF8 TNFSF9 VTCN1
Column: 12935_2022_2514_MOESM1_ESM.docx-0-Gene
Caption: The flowchart of this study was illustrated in Fig. **1**  Additional file 1: Table S1: The differentially expressed costimulatory molecule-related genes in TCGA database

Paper: PMC8864933
